Paper: PMC9621418
Source: Rummagene, which extracts columns of genes from supplementary tables. Genes are given as human symbols even where the study used another organism, and not in the table's order.

Column: pone.0273835.s001.xlsx-ConsensusScores-Unnamed_1
Caption: were 170 VUSs (17.1%) with an average of 3.4±1.8 VUSs per individual (Fig 2C, **S1**)  Variants with an unknown significance or conflicting interpretation of clinical significance.VUSs (N = 170) from the targeted regions of 85 genes with a tallied consensus score for 9 in silico prediction algorithms. The review status definition was provided by ClinVar as follows: (3) reviewed by expert panel, (2) two or more submitters with assertion criteria and evidence provided the same interpretation, or (1) multiple submitters provided assertion criteria and evidence but there are conflicting interpretations.(XLSX)  Click here for additional data file
Genes (61): ALK, APC, ATM, BARD1, BLM, BMPR1A, BRCA1, BRCA2, BRIP1, CASR, CDC73, CDKN1B, CDKN1C, CDKN2A, CEBPA, CHEK2, DICER1, DIS3L2, EGFR, FANCC, FH, FLCN, GALNT12, GPC3, HOXB13, KIT, MAX, MEN1, MET, MLH1, MRE11, MSH2, MSH6, NBN, NF1, PALB2, PDGFRA, PHOX2B, PMS2, POLD1, POLE, PTCH1, RAD50, RAD51D, RB1, RECQL4, RET, SDHA, SDHB, SDHD, SMAD4, SMARCA4, SMARCB1, STK11, SUFU, TERT, TSC1, TSC2, VHL, WRN, WT1

Column: pone.0273835.s002.xlsx-S2_Table-Unnamed_1
Caption: VUSs (17.1%) with an average of 3.4±1.8 VUSs per individual (Fig 2C, S1 and **S2**)  Allele frequencies for all the variants found in the targeted regions of 85 genes (N = 993).The total and population specific allele frequencies (AF) for the current study (N = 88), 1000 Genomes Project, NHLBI GO Exome Sequencing Project (ESP), and Genome Aggregation Database (gnomAD) are shown. Genomic copy number analysis (gCNV) was calculated using ExomeDepth.(XLSX)  Click here for additional data file
Genes (88): AIP, ALK, APC, ATM, AURKAIP1, AXIN2, BAP1, BARD1, BLM, BMPR1A, BRCA1, BRCA2, BRIP1, CASR, CDC73, CDH1, CDK4, CDKN1B, CDKN1C, CDKN2A, CEBPA, CHEK2, DICER1, DIS3L2, EGFR, EPCAM, FANCC, FH, FLCN, FZR1, GALNT12, GATA2, GPC3, GREM1, HOXB13, HRAS, KIT, MAGI1, MAX, MEN1, MET, MITF, MLH1, MRE11, MSH2, MSH6, MUTYH, NBN, NF1, NF2, PALB2, PDGFRA, PHOX2B, PMS2, POLD1, POLE, POT1, PRKAR1A, PTCH1, RAD50, RAD51C, RAD51D, RB1, RECQL4, RET, RNF2, RUNX1, SDHA, SDHAF2, SDHB, SDHC, SDHD, SLTM, SMAD4, SMARCA4, SMARCB1, SMARCE1, STK11, SUFU, TERT, TMEM127, TP53, TSC1, TSC2, VHL, WRN, WT1, XRCC2
